Paper: PMC9168368
Source: Rummagene, which extracts columns of genes from supplementary tables. Genes are given as human symbols even where the study used another organism, and not in the table's order.

Column: fcell-10-893546.nxml--Gene_symbol; Table3.XLSX-Sheet1-DRGS
Caption: both TCGA-STAD and GSE30727 (Tumor n = 30, Normal n = 30) (Figure 1A, **Table 1**)  The 15 DNA repair genes in the DRGS and their respective valueslogFCPRKDCFANCILIG1RECQL4FANCABRCA2FANCD2UBE2TPOLQPARPBPEXO1XRCC2RAD54LEME1FANCB
Genes (15): BRCA2, EME1, EXO1, FANCA, FANCB, FANCD2, FANCI, LIG1, PARPBP, POLQ, PRKDC, RAD54L, RECQL4, UBE2T, XRCC2

Column: Table1.XLSX-TCGA-DNA_repair-TCGA-STAD
Caption: Click here for additional data file
Genes (38): ATR, BLM, BRCA1, BRCA2, BRIP1, CHEK1, CHEK2, DNA2, EME1, EXO1, FANCA, FANCB, FANCD2, FANCI, FEN1, GEN1, HFM1, LIG1, MSH2, MSH4, MSH5, NEIL3, PARPBP, PCNA, PER1, POLD1, POLD3, POLE2, POLQ, PRKDC, RAD51, RAD54B, RAD54L, RDM1, RECQL4, TOPBP1, UBE2T, XRCC2

Column: Table1.XLSX-TCGA-DNA_repair-GSE30727
Caption: Click here for additional data file
Genes (17): BRCA2, CHAF1A, EME1, EXO1, FANCA, FANCB, FANCD2, FANCI, LIG1, NEIL2, PARPBP, POLQ, PRKDC, RAD54L, RECQL4, UBE2T, XRCC2
